Paper: PMC12084388
Gene lists read by software from the paper's tables and supplementary files (Rummagene). Names were converted to human gene symbols, whatever the organism studied; row order is not kept.

Column: 41598_2025_98524_MOESM1_ESM.pdf-1-STK10
Genes (49): ITGAL, HK3, CASQ2, ADAP2, IRF8, MCAM, VAV3, SYK, DPP4, FYB1, PLCB4, SLC15A3, UCP2, CNTN4, PDE8B, ARHGAP25, NEXN, DES, PGR, TM4SF19, PDZRN4, SEMA3D, DHRS9, PIK3AP1, SFRP1, NCKAP1L, CD84, NPL, PGM5, SYNPO2, TCEAL2, TFEC, CCR1, CSF1R, HAND2, LAIR1, DENND2D, RGS5, APBB1IP, SPON1, CA2, TMEM47, MMP7, FERMT3, SKAP2, PCDH11X, GPR65, FHL5, MYO1F

Column: 41598_2025_98524_MOESM1_ESM.pdf-2-CD68
Genes (50): LMOD1, PLBD1, C2, PLD5, CAPG, CD180, MYH10, NPNT, IFI30, FGR, NRK, FABP5, EGR2, FCGR3A, LIPA, SGK1, IL10RA, GULP1, TREM2, TTLL7, ANPEP, CD83, PCDH20, MYEF2, ADA2, CD53, IL2RG, CD52, NPR3, VAMP8, MRAP2, MYH11, MYOC, LILRB4, CTSS, NCF2, PAQR5, ADRA2C, PLN, SLC37A2, LY86, LAPTM5, SLAMF8, SLCO2B1, KCNA5, HMOX1, SUSD5, LILRB1, MREG, IL4I1

Column: 41598_2025_98524_MOESM1_ESM.pdf-3-ITGAX
Genes (49): CNTN3, CLEC5A, CD36, RGS1, CHI3L1, ADAMDEC1, APOE, KMO, MS4A4A, COXFA4L3, SNX10, MARCO, JCHAIN, FABP4, LRRN1, CYTIP, ATP6V0D2, ACP5, TREM1, CARTPT, HTRA4, ST6GAL2, CCL3, CCL3L3, PLA2G7, BCL2A1, NPY1R, CNTN1, MMP12, PLA2G2A, UNC13C, AQP9, SPP1, VNN1, CCL4, APOC1, CD163, TSPAN8, ITGB2, IL1B, CCL18, SLAMF7, SLC28A3, ITLN1, HPSE2, CXCL10, ADAM8, PI16, MMP1

Column: 41598_2025_98524_MOESM1_ESM.pdf-40-ELF4
Genes (50): HLA-F, IFNG, GZMH, IFNA7, IFNE, IFNA8, HLA-G, EMP2, IFNA4, IFNA1, HCST, IFNA6, GZMA, FCGR3A, FYN, FAS, GAS6, IFNA13, FGR, IFNA5, FASLG, IFNA16, IFNA21, IFNA10, IFNA2, GFER, HLA-B, IFNA17, GRB2, GZMB, HAVCR2, IFNGR2, HRAS, ICAM2, IFNGR1, IFNB1, IFNAR1, HLA-E, HLA-C, IFNA14, GATA2, FCGR3B, IFNAR2, GATA3, FCER1G, HECTD1, GINS1, HLA-A, ICAM1, IFNK

Column: 41598_2025_98524_MOESM1_ESM.pdf-41-IKBKB
Genes (50): KLRF1, KAT7, LAT, JAK2, KIR2DL1, IL15RA, KIF5B, IL21R, IL2, KLRB1, ITGAL, KRAS, KIR2DL4, KIR3DS1, KIR2DS5, LAG3, KIR2DS3, KIR2DS1, LCK, KIR3DL2, KIR3DL1, LAMP1, KLRC4-KLRK1, KLRC1, IL18R1, IL2RG, KLRC2, IL15, JAK3, KLRD1, IL12A, KIR2DL3, IL23A, IL2RB, IL23R, IKBKG, KNSTRN, KLRC4, KLRK1, KIR2DS4, ITGB2, IL21, IL18, KLRF2, IL6ST, KIR2DL5A, IL12B, KLRC3, IL18RAP, KIR2DL2

Column: 41598_2025_98524_MOESM1_ESM.pdf-42-LEP
Genes (50): PGM3, PGLYRP2, PIK3R6, PPP3R2, NLRC4, NCR3, NKG7, NFATC1, PLEKHM2, PAK1, PLCG1, PRDM1, MERTK, MAPK1, NFIL3, NFATC2, PPP3CB, PPP3CA, MICA, NFATC4, NCR2, PIBF1, MICB, NFATC3, PIK3CB, MAP2K1, LYST, PIK3R2, MCM10, NFAT5, PLCG2, MAP2K2, PIK3R1, NRAS, MCM4, PIK3R5, NECTIN2, LILRB1, PPP3R1, PGLYRP3, LGALS9, PIK3CG, PIK3CD, PBX1, PPP3CC, PIK3CA, NCR1, PGLYRP1, MAPK3, PIK3R3

Column: 41598_2025_98524_MOESM1_ESM.pdf-43-PRF1
Genes (50): RAET1G, RAET1L, PTK2B, RAG2, PRKCD, SOS1, STXBP2, STX11, PTPRC, SH3BP2, SP3, PRKCG, STAT5B, PTPN11, SH2D1A, SH2D1B, RASGRP1, SASH3, SERPINB9, PVR, SHC2, RNF19B, SYK, PRKCA, SLAMF6, SLAMF7, TGFB1, SOS2, RAG1, RAB27A, TICAM1, SP110, SHC1, RHBDD3, RAC1, RAC3, SNX27, PTPN6, SHC4, RIPK1, SERPINB4, PRKCB, RABL3, PTPN22, RAF1, SLAMF1, SHC3, RAET1E, RAC2, TICAM2

Column: 41598_2025_98524_MOESM1_ESM.pdf-44-TNFRSF10A
Genes (29): ULBP3, XIAP, VAMP7, TUBB4B, ZAP70, UNC13D, ULBP2, VAV1, TNFRSF10C, WIPF1, TYROBP, ZBTB1, WAS, ZNF683, TOM1, XCL1, TUBB, TYRO3, TNFRSF10D, VAMP2, TYK2, TNFRSF10B, XCL2, VAV3, TOX, TUSC2, TNFSF10, ULBP1, VAV2

Column: 41598_2025_98524_MOESM1_ESM.pdf-45-HCST
Genes (15): LCP2, SLAMF7, FCGR3A, SYK, ITGAL, ITGB2, FGR, CCL3, LILRB1, VAV3, TYROBP, HAVCR2, IL2RG, CCL4, PTPN6

Column: 41598_2025_98524_MOESM1_ESM.pdf-48-63_DEGs_between_AS_subtypes
Genes (11): RGS5, SORBS1, ACP5, SLAMF7, FBP1, IL4I1, CCL3, MMP9, SLAMF8, CCL3L3, COXFA4L3

Column: 41598_2025_98524_MOESM1_ESM.pdf-49-APOE
Genes (49): ACADL, ST6GAL2, MMP16, PAQR5, TCEAL2, NPNT, MRAP2, FIBIN, CNN1, ATP6V0D2, EIF1AY, RPS4Y1, RYR2, MMP7, PRUNE2, CNTN3, IBSP, DDX3Y, KDM5D, SDS, HMOX1, SCRG1, CASQ2, MYEF2, MYOCD, HTRA4, DPP4, MYH11, SUSD5, CHI3L1, SHC4, IL1RN, NEXN, CCL18, HBA2, PLA2G7, TTLL7, MYH10, TM4SF19, MMP12, CD52, UTY, PDE8B, ITGA8, CHIT1, VNN1, HS3ST2, APOC1, PLN

Column: 41598_2025_98524_MOESM1_ESM.pdf-58-Gene
Genes (20): UTY, IBSP, MMP12, PLA2G7, MYOCD, IL1RN, CCL3, PLN, APOC1, CASQ2, RPS4Y1, KDM5D, MMP9, DDX3Y, HBA2, ACP5, CNN1, CHI3L1, MMP7, HMOX1
